Gene lists read by software from the paper's tables and supplementary files (Rummagene). Names were converted to human gene symbols, whatever the organism studied; row order is not kept.

Genes (16): MED17, SPTY2D1, CPEB3, TMEM67, DYRK1A, TMSB4X, RMND5A, EZH2, KLF9, UBE2W, CACNB4, ZBTB38, NEUROD1, CADM2, SPRY1, ANKRD50
Column: fncel-14-544285.nxml--Gene
Caption: highest core degree through Cytoscape beautification and calculation of the core degree (Figure 5B; **Table 2**)  Core degree of input genes in the PPI networkEZH2NEUROD1CADM2DYRK1AKLF9SPRY1ZBTB38UBE2WANKRD50RMND5ACACNB4CPEB3TMEM67SPTY2D1MED17TMSB4X

Paper: PMC7873949
